Source: Rummagene, which extracts columns of genes from supplementary tables. Genes are given as human symbols even where the study used another organism, and not in the table's order.

Genes (101): PLD1, CACNB1, PLCB3, AVP, NPR1, DBH, PRKAR1B, HRH1, ADCY3, ADCY1, CACNA1C, GUCY1B1, CHAT, NPPB, AKT1, SLC8A3, HRH2, EDNRB, PRKCG, SCN9A, REN, KCNJ8, ADORA2B, CACNB2, NR3C2, AVPR1B, NPR2, CACNA2D2, ACE, MAS1, ADORA2A, SCNN1A, ATP1B1, PRKAR1A, SLC9A3, EDNRA, ADRA1D, PTPN6, VIP, HDC, CACNB3, SLC8A1, PRKCA, NPPC, PIK3CA, PTGIS, GNAI1, GNAQ, SCNN1B, P2RX4, GNA11, PRKCB, P2RX1, ADRA2A, AGT, AVPR1A, PNMT, NPPA, P2RX5, RENBP, ADRA2B, TH, P2RY1, PRKAR2B, SCNN1G, ADRA2C, GUCY1A1, ADCY6, CMA1, EDN2, ATP1A1, ADRB2, EDN1, DRD1, DDC, ADCY8, PRKG1, KCNJ11, ADRA1B, P2RX7, AGTR1, SLC8A2, PTGIR, CHRM2, CACNA2D1, CACNB4, PRKAR2A, GNAI2, GNAI3, NOS3, VIPR2, CYP11B1, ADORA1, NOS1, EDN3, ATP2A2, CYP11B2, ITPR1, PRCP, ADRA1A, AGTR2
Column: pone.0037145.s001.docx-1-Gene
Caption: 28 pathways, 101 unique genes, and 4,349 unique SNPs was included in the study (**Table S1**)  Pathway Description. (DOCX)  Click here for additional data file

Paper: PMC3353888
